Paper: PMC7298448
Source: Rummagene, which extracts columns of genes from supplementary tables. Genes are given as human symbols even where the study used another organism, and not in the table's order.

Column: 11276_2020_Article_2390.nxml--Square
Caption: Also, we identified squares where significant specific events happened, shown in Table **4**  Squares that hosted generic and specific eventsCultural overnight 2015C4C5C6C7C8C9S3S5S6E5E6
Genes (7): ARHGEF15, C4A, C5, C6, C7, C9, RPS5
